Paper: PMC11541407
Gene lists read by software from the paper's tables and supplementary files (Rummagene). Names were converted to human gene symbols, whatever the organism studied; row order is not kept.

Column: 216_2024_5521_MOESM9_ESM.xls-AIF1_table_MRresult-exposure; 216_2024_5521_MOESM10_ESM.xls-AIF1_table_pleiotropy-exposure
Genes (6): MLN, MRPL55, HERC5, SPAG11B, AIF1, CREB3L4
